Paper: PMC5618502
Gene lists read by software from the paper's tables and supplementary files (Rummagene). Names were converted to human gene symbols, whatever the organism studied; row order is not kept.

Column: ijms-18-01853.nxml--Formulation
Caption: Only formulation 7 (F7) and 8 (F8) were found to be of grade A (**Table 1**)  Composition of resveratrol self-nanoemulsifying drug delivery system formulations and the results of dispersibility test, droplet size, polydispersity index (PDI) and percentage transmittanceWaterF1F2F3F4F5F6F7F8
Genes (6): ATP5PF, F2, F3, F5, F7, F8
